Source: Rummagene, which extracts columns of genes from supplementary tables. Genes are given as human symbols even where the study used another organism, and not in the table's order.

Genes (790): ABCA2 ABCC1 ABCF2 ABCG1 ABI2 ACACA ACACB ACAD9 ACCS ACOX3 ACTR5 ADARB1 ADGRA2 ADGRB1 ADGRL1 ADGRV1 ADIPOR2 AFAP1L2 AFF3 AGO3 AGO4 AGPAT3 AGTPBP1 AHI1 AKT1S1 ALAD ALDH1A1 ALG13 ALPK1 ANAPC4 ANK3 ANKMY1 ANKRD11 ANKS1A ANO1 ANXA9 AP3B1 APC APPBP2 ARHGAP17 ARHGAP40 ARHGEF16 ARHGEF18 ARHGEF19 ARL6IP1 ASAH1 ASAP1 ASAP3 ASH2L ASXL1 ATG2A ATG4B ATP10A ATP11B ATP2C2 ATP7A ATP9B ATXN1 AUH AUP1 AURKB AXL B9D1 BABAM2 BANF1 BCAS3 BCKDK BEX5 BICC1 BLTP1 BMP1 BMP5 BOC BOD1L1 BORCS7 BRAT1 BRF1 BTAF1 BTRC C1orf21 C3orf52 CA4 CA5B CAMK2D CAPN11 CAPN13 CAPN9 CAPRIN2 CARMIL1 CASP10 CBLC CCDC102B CCDC107 CCDC178 CCDC18 CCDC88A CCDC88C CCHCR1 CCL22 CCND2 CCNK CCNL2 CCNT2 CCT6A CD274 CD99L2 CDC42BPB CDCA2 CDK10 CDK13 CDK8 CEACAM19 CELF2 CEMIP2 CEP104 CEP112 CEP164 CEP19 CEP43 CEP78 CGN CHD3 CHD8 CHEK2 CHERP CHST7 CLASP2 CLIP3 CLN3 CLPX CLTA CNN2 CNOT2 CNOT6 CNOT6L CNTFR COBL COL7A1 COL9A3 COMMD1 COP1 COQ8A COQ8B CORO7 CPAMD8 CPNE8 CPSF3 CPSF7 CRLF3 CROCC CRTC2 CSNK1G1 CSPP1 CTBP2 CTDSPL2 CTSG CTTN CTTNBP2NL CYB5R4 CYP2R1 DAPK1 DCAF5 DDI2 DDX60L DEDD DEF6 DENND5A DENND6A DENND6B DGKD DGUOK DHX9 DICER1 DIMT1 DIP2A DLG5 DNA2 DNAJC13 DNAJC4 DOC2B DOCK10 DOCK11 DOCK6 DOCK7 DOCK8 DOCK9 DPAGT1 DPH6 DPP4 DPP8 DRC11 DRC3 DROSHA DTNA DUS1L DYRK1A EDEM3 EDRF1 EEF1D EEIG1 EFCAB7 EGFR EHBP1 EHMT2 EIF4A1 EIF4A2 ELMO2 ELN ELOC ELP5 EMID1 EMSY ENG ENO1 ENPP2 EPB41L1 EPB41L4B EPHX1 EPN2 EPS15L1 EPS8L1 ERC1 ERI2 ERMARD EVI5 EXOC2 EXOSC10 F10 F2RL3 FAAH2 FAHD2A FAM117B FAM234A FBXW11 FBXW7 FCHO2 FGD3 FGD4 FGFR2 FHIP1A FHL1 FHL3 FIP1L1 FLCN FLNC FMN1 FMNL2 FNTA FOCAD FOXJ2 FOXP1 FRA10AC1 FRMD4A FRYL FTO FUOM FUT8 FYN GAK GCDH GCLC GCN1 GLE1 GLMP GLYCTK GLYR1 GNAI1 GPATCH8 GRAMD4 GRIPAP1 GUK1 HAGH HAS1 HAUS8 HCFC2 HDAC5 HDHD2 HEATR5A HECTD1 HELZ HEPH HERPUD2 HEXD HGSNAT HMGN1 HMGXB3 HOXC10 HPS1 HPS5 HSCB HSDL2 HSPG2 HTT HYKK IFRD2 IFT54 IFT81 IGF1R IGF2BP2 IGSF9 IKBKB IL32 INPP4B INTS2 INTS3 IRAK4 ITCH ITGA9 ITGB6 ITPR1 ITPR3 ITSN2 JADE3 JAG1 JMJD7-PLA2G4B KANSL3 KATNIP KCNQ5 KDM4A KDR KIAA0513 KIAA0753 KIAA1217 KIF13A KIF1B KIF21A KIF3A KIT KIZ KLHL22 KMT2E KNSTRN KRI1 KYNU LAD1 LAIR1 LAMA2 LARGE1 LARP1 LARP1B LARS1 LCORL LDB2 LDLRAP1 LEF1 LGALS7B LGR4 LHPP LIMK1 LIMK2 LMO7 LNX1 LPCAT2 LPCAT4 LPP LRBA LRRC1 LRRC28 LRRC45 LRRK2 LTBP2 LTN1 LY6K LY75-CD302 LYPD6B LYRM9 MACROD1 MACROD2 MADD MAGI1 MALT1 MAMDC2 MAN2A2 MAP2K2 MAP3K2 MAP4 MAP4K3 MAPK11 MAPK8 MAPK8IP3 MAPK9 MARK2 MAT2A MAVS MBD5 MBOAT1 MCF2L MCM5 MDN1 ME3 MED12 MED14 MED24 MED6 MEF2C MEF2D MEIS2 MELK METTL17 METTL22 MGA MGLL MGRN1 MGST2 MICALL2 MID2 MIPEP MKRN1 MLH1 MLKL MLLT10 MLXIP MMRN1 MNMIP1 MPDZ MPND MPRIP MRE11 MRPL24 MRPL35 MRPL55 MRS2 MRTFB MS4A4A MSH5 MSI2 MTF1 MTHFSD MTOR MTR MYCBP2 MYEF2 MYH10 MYO18A MYO9A MYO9B MYSM1 NAA16 NAA25 NBAS NBEAL1 NBPF3 NCAPD2 NCAPG2 NCBP1 NCOA6 NCOA7 NCOR1 NCOR2 NDUFS7 NELL2 NF2 NFIA NFIB NFU1 NFXL1 NIN NISCH NLK NMRK1 NOTCH3 NPHP3 NR4A1 NRG2 NRP2 NT5C2 NTRK3 NUBPL NVL OCRL ODF2L ORC3 P2RY10 PABPC1 PABPC1L PACRGL PALD1 PALS1 PARD3 PARM1 PARP16 PARP2 PARP3 PATJ PCGF5 PCP2 PDE1A PDE4DIP PDIA3 PDIA5 PDPR PDZK1 PEBP1 PER3 PEX1 PFKFB4 PGBD1 PGK1 PGS1 PHACTR2 PHF12 PHF14 PHF21A PHKA2 PHLDB2 PHLPP1 PI4KA PICK1 PIEZO1 PIK3C2B PIK3C2G PIKFYVE PIP5K1B PKP4 PLCB3 PLCG2 PLEKHA6 PLEKHG3 PLEKHG4 PLK3 PLXNA1 PMM2 POC1B POLG POLI POLR2F POM121 PON3 POT1 PPFIA3 PPIP5K2 PPL PPP1R12A PPP1R12B PPP3CB PRKDC PRPSAP2 PRRC2C PSIP1 PSMD12 PTCD3 PTOV1 PTPN13 PTPRE PTPRG PUS7 PYROXD2 R3HDM4 RAB3IP RABGAP1L RABGGTA RAP1GAP RAPGEF6 RASEF RASSF5 RAVER1 RBFOX2 RBM11 RBM17 RBM19 RBM41 RBM47 RBMS3 RC3H2 REEP4 REPS1 RERE REV3L RFX1 RGL1 RGS19 RHBDF1 RHOT2 RICTOR RIPOR2 RMC1 RNF14 RNF216 RNPC3 ROBO1 ROGDI RPL21 RPLP0 RPS24 RPS4X RPS5 RPSA RPTOR RRAS2 RSAD1 RSRC2 RTTN SCAPER SCUBE2 SDCCAG8 SEC14L1 SEC16B SEMA3B SEMA3D SEMA3E SEMA3F SEMA6C SEPTIN8 SET SETD4 SF3A3 SFI1 SFPQ SGIP1 SGSM2 SH3BP2 SHROOM1 SIRAL2 SLC25A38 SLC35F2 SLC36A4 SLC37A1 SLC38A12 SLC4A3 SLC6A9 SLC9A1 SLTM SMG5 SMG9 SMURF2 SMYD1 SNRPN SNX29 SORBS2 SORCS2 SORL1 SP110 SPACA9 SPAST SPATA6 SPEF2 SPHK2 SPOPL SPOUT1 SPTAN1 STAB1 STAC STING1 STK10 STK11IP STK39 STUB1 STXBP3 SUPT20H SUSD4 SUV39H2 SYMPK SYNE1 SYNE2 SYNJ2 SYTL1 SYTL2 SZT2 TAF1A TAF1C TAF1D TAF2 TANC1 TANC2 TANGO2 TANK TARS2 TBC1D22A TBC1D5 TBCD TCAIM TCEA2 TCEAL7 TCERG1 TCF12 TCF4 TCOF1 TCP1 TCP11L2 TCTN2 TDRD3 TEAD1 TEP1 TESC TESMIN TFAP2A TFPI THOC2 THUMPD2 TIAM1 TJP1 TLK1 TM2D3 TM7SF2 TMEM117 TMEM126B TMEM131 TMEM267 TMEM39B TMEM45B TMEM63A TMEM71 TNFSF12-TNFSF13 TNRC18 TPD52L1 TPR TRAF5 TRAPPC10 TRAPPC6B TREX2 TRIM24 TRIT1 TRMT1 TRMT11 TRMT1L TRPM4 TRRAP TSC1 TSLIG1 TSR1 TTC21B TTC27 TTLL12 TYK2 UBE2D1 UBE2E2 UBE4B UBN1 UBN2 UBR4 UCHL3 UEVLD UHRF2 ULBP2 ULK4 UNC119 UPF3B USP14 USP25 USP28 USP3 USP32 USP4 USP48 UTP20 UTRN VIRMA VMO1 VPS11 VPS13A VPS13C VPS13D VPS36 VPS8 WASHC2C WDR19 WDR5 WDR7 WIPI2 WNK2 WRAP73 WRN WWC2 YAP1 YBX3 ZBTB34 ZBTB41 ZBTB48 ZC3H13 ZC3H7A ZCCHC2 ZCCHC4 ZDHHC13 ZER1 ZFAND2B ZFYVE26 ZMYM6 ZMYND19 ZNF185 ZNF431 ZNF45 ZNF528 ZNF544 ZNF562 ZNF609 ZNF714 ZNF83 ZP3 ZSWIM7 ZW10
Column: srep01689-s2.xls-S49a_RNA-Seq_Splicing_Overlap-Unnamed_1; srep01689-s2.xls-S49b_RNA-Seq_Splicing_Overlap-Unnamed_1
Caption: Supplementary InformationSupplementary Files

Genes (465): ABCA2 ABCC1 ABCF2 ABCG1 ABI2 ACACA ACACB ACAD9 ACCS ACTR5 ADARB1 ADGRA2 ADGRB1 ADGRL1 ADGRV1 ADIPOR2 AGO3 AGO4 AGPAT3 AGTPBP1 AHI1 ALDH1A1 ALG13 ANK3 ANKMY1 ANKRD11 ANKS1A ANO1 AP3B1 APC APPBP2 ARHGAP17 ARHGEF16 ARHGEF19 ARL6IP1 ASAH1 ASAP1 ASAP3 ASXL1 ATP10A ATP11B ATP2C2 ATP9B ATXN1 AUH AUP1 AURKB BCKDK BLTP1 BMP5 BOC BOD1L1 BRF1 BTAF1 BTRC C1orf21 CA4 CAMK2D CAPN11 CAPN13 CAPN9 CAPRIN2 CARMIL1 CBLC CCDC102B CCDC18 CCDC88A CCDC88C CCHCR1 CCL22 CCND2 CCNL2 CCNT2 CD99L2 CDC42BPB CDCA2 CDK10 CEMIP2 CEP164 CGN CHEK2 CLIP3 CLPX CLTA CNOT2 CNOT6 CNTFR COBL COQ8B CORO7 CPAMD8 CPNE8 CPSF3 CPSF7 CRLF3 CSNK1G1 CSPP1 CTDSPL2 CTTN CYB5R4 CYP2R1 DAPK1 DDI2 DEDD DEF6 DENND5A DENND6A DGKD DGUOK DHX9 DICER1 DIP2A DLG5 DNAJC13 DOCK10 DOCK11 DOCK6 DOCK7 DOCK8 DPAGT1 DPH6 DPP4 DRC3 DUS1L DYRK1A EDEM3 EEIG1 EGFR EHBP1 EHMT2 ELMO2 ELN ELP5 EMID1 EMSY ENO1 ENPP2 EPB41L1 EPHX1 EPS15L1 EPS8L1 ERC1 EVI5 EXOSC10 FAAH2 FBXW11 FBXW7 FGFR2 FLNC FMNL2 FOXP1 FRMD4A FUT8 GCLC GLE1 GLMP GNAI1 GPATCH8 HAGH HAS1 HCFC2 HDAC5 HDHD2 HECTD1 HELZ HEPH HERPUD2 HOXC10 HPS1 HPS5 HTT IFT54 IFT81 IGF1R IGSF9 IKBKB INPP4B INTS2 INTS3 IRAK4 ITCH ITGA9 ITGB6 ITPR1 ITPR3 ITSN2 JADE3 JAG1 JMJD7-PLA2G4B KANSL3 KDM4A KDR KIAA0513 KIAA0753 KIF13A KIF1B KIF21A KIF3A KIT KMT2E KRI1 KYNU LAD1 LAMA2 LARP1 LARS1 LDB2 LEF1 LHPP LIMK1 LIMK2 LMO7 LPCAT2 LPCAT4 LPP LRBA LRRC1 LTBP2 LY6K MACROD1 MACROD2 MADD MAGI1 MALT1 MAN2A2 MAP2K2 MAP3K2 MAP4 MAP4K3 MAPK11 MAPK8 MAPK8IP3 MAPK9 MARK2 MAT2A MAVS MBD5 MBOAT1 MCF2L MCM5 MDN1 MED12 MED14 MED24 MEF2D MEIS2 MELK MGRN1 MGST2 MID2 MIPEP MLH1 MLKL MLLT10 MLXIP MPDZ MPND MRE11 MRPL24 MRPL55 MRS2 MTOR MTR MYCBP2 MYEF2 MYH10 MYO9A NBAS NCAPG2 NCOA6 NCOA7 NCOR2 NELL2 NF2 NFIB NFU1 NFXL1 NIN NISCH NLK NMRK1 NOTCH3 NR4A1 NRG2 NRP2 NT5C2 NTRK3 NUBPL NVL OCRL ODF2L PACRGL PALS1 PARD3 PATJ PCGF5 PDIA5 PEX1 PGS1 PHACTR2 PHF12 PHF14 PHF21A PHKA2 PHLDB2 PHLPP1 PIEZO1 PIK3C2G PIKFYVE PKP4 PLCB3 PLXNA1 POLI PON3 POT1 PPL PPP1R12A PPP3CB PRKDC PSIP1 PSMD12 PTOV1 PTPN13 PTPRE PTPRG PUS7 RAB3IP RABGAP1L RABGGTA RAP1GAP RASEF RAVER1 RBM17 RBM19 RBM47 RBMS3 RC3H2 REEP4 REPS1 RERE REV3L RFX1 RHBDF1 RHOT2 RICTOR RIPOR2 RNF14 RPTOR RSAD1 RSRC2 RTTN SCAPER SDCCAG8 SEMA3B SEPTIN8 SFPQ SGIP1 SH3BP2 SIRAL2 SLC36A4 SLC37A1 SLC4A3 SLTM SMG5 SMG9 SMURF2 SMYD1 SORBS2 SORCS2 SORL1 SP110 SPAST SPATA6 SPEF2 SPTAN1 STING1 STK10 STK11IP STK39 STUB1 STXBP3 SUPT20H SUV39H2 SYMPK SYNE1 SYNE2 SYNJ2 SYTL1 SYTL2 SZT2 TAF2 TANK TBC1D5 TBCD TCERG1 TCF12 TCOF1 TDRD3 TEAD1 TEP1 TFAP2A TFPI THOC2 TIAM1 TJP1 TLK1 TM2D3 TM7SF2 TMEM39B TMEM45B TMEM63A TNFSF12-TNFSF13 TPD52L1 TPR TRAF5 TRAPPC10 TRAPPC6B TRIM24 TRIT1 TRMT1 TRMT11 TRPM4 TTC21B TTC27 TTLL12 TYK2 UBE2E2 UBE4B UBN1 UBR4 UCHL3 UNC119 UPF3B USP14 USP25 USP3 USP4 USP48 UTP20 UTRN VIRMA VPS11 VPS13A VPS13C VPS13D VPS36 VPS8 WDR19 WDR7 WIPI2 WNK2 WRN WWC2 ZBTB41 ZBTB48 ZC3H13 ZC3H7A ZCCHC4 ZDHHC13 ZER1 ZFAND2B ZFYVE26 ZMYND19 ZNF83 ZW10
Column: srep01689-s2.xls-S49a_RNA-Seq_Splicing_Overlap-Unnamed_2
Caption: Supplementary InformationSupplementary Files

Genes (431): ABCC1 ABCF2 ABCG1 ABI2 ACACA ACACB ACAD9 ACCS ACTR5 ADARB1 ADGRA2 ADGRB1 ADGRV1 ADIPOR2 AGO3 AGO4 AGPAT3 AGTPBP1 AHI1 ALG13 ANK3 ANKMY1 ANKRD11 ANKS1A ANO1 AP3B1 APC ARHGAP17 ARHGEF16 ARHGEF19 ARL6IP1 ASAH1 ASAP1 ASAP3 ASXL1 ATP11B ATP2C2 ATP9B ATXN1 AUH AUP1 AURKB AXL BCKDK BLTP1 BMP5 BOC BOD1L1 BRF1 BTAF1 BTRC C1orf21 CAMK2D CAPN11 CAPN13 CAPN9 CAPRIN2 CARMIL1 CBLC CCDC102B CCDC18 CCDC88A CCDC88C CCHCR1 CCL22 CCND2 CCNL2 CCNT2 CD99L2 CDC42BPB CDCA2 CEMIP2 CEP164 CLIP3 CLPX CLTA CNOT2 CNOT6 CNTFR COBL COQ8B CORO7 CPAMD8 CPNE8 CPSF3 CPSF7 CRLF3 CSNK1G1 CSPP1 CTTN CYB5R4 CYP2R1 DDI2 DEDD DENND5A DENND6A DGKD DGUOK DHX9 DICER1 DIP2A DLG5 DNAJC13 DOCK10 DOCK11 DOCK6 DOCK7 DPAGT1 DPH6 DPP4 DRC3 DYRK1A EDEM3 EEIG1 EGFR EHBP1 EHMT2 ELMO2 ELN ELP5 EMID1 EMSY ENO1 ENPP2 EPB41L1 EPB41L4B EPHX1 EPS15L1 EPS8L1 ERC1 EVI5 EXOSC10 FAAH2 FBXW11 FBXW7 FGFR2 FLCN FLNC FMNL2 FOXP1 FRMD4A FUT8 GAK GCLC GLE1 HAGH HAS1 HCFC2 HDAC5 HDHD2 HECTD1 HELZ HEPH HPS1 HPS5 HSDL2 HTT IFT54 IFT81 IGF1R IGSF9 IKBKB INPP4B INTS2 INTS3 IRAK4 ITCH ITGB6 ITPR1 ITPR3 ITSN2 JADE3 JAG1 JMJD7-PLA2G4B KANSL3 KDR KIAA0513 KIAA0753 KIF13A KIF1B KIF21A KIF3A KIT KMT2E KYNU LAD1 LAMA2 LARP1 LARS1 LDB2 LEF1 LHPP LIMK2 LMO7 LPCAT2 LPP LRBA LRRC1 LTBP2 MACROD1 MACROD2 MADD MAGI1 MALT1 MAN2A2 MAP2K2 MAP3K2 MAP4 MAP4K3 MAPK11 MAPK8IP3 MAPK9 MARK2 MAT2A MAVS MBD5 MBOAT1 MCF2L MCM5 MDN1 MED12 MED14 MED24 MEF2D MELK MGRN1 MGST2 MID2 MLH1 MLKL MLLT10 MLXIP MPDZ MPND MRE11 MRPL24 MRS2 MTOR MTR MYCBP2 MYEF2 MYH10 MYO9A NBAS NBPF3 NCAPG2 NCOA6 NCOA7 NCOR2 NF2 NFU1 NFXL1 NIN NISCH NLK NMRK1 NR4A1 NRG2 NRP2 NT5C2 NTRK3 NUBPL NVL OCRL PACRGL PALS1 PARD3 PATJ PCGF5 PDIA5 PGBD1 PHACTR2 PHF12 PHF14 PHF21A PHKA2 PHLDB2 PHLPP1 PICK1 PIEZO1 PIK3C2G PIKFYVE PKP4 PLCB3 PLXNA1 POLI POT1 PPP1R12A PPP3CB PRKDC PSIP1 PSMD12 PTOV1 PTPN13 PTPRE PTPRG PUS7 RAB3IP RABGAP1L RABGGTA RASEF RAVER1 RBM19 RBM47 RBMS3 RC3H2 REEP4 REPS1 RERE REV3L RFX1 RGL1 RHBDF1 RHOT2 RICTOR RIPOR2 RNF14 RPTOR RSAD1 RSRC2 RTTN SCAPER SEMA3B SEMA6C SEPTIN8 SFPQ SGIP1 SH3BP2 SHROOM1 SLC36A4 SLC37A1 SLC4A3 SLC6A9 SLC9A1 SLTM SMG9 SMURF2 SMYD1 SORBS2 SORCS2 SORL1 SP110 SPAST SPATA6 SPEF2 SPHK2 SPOPL SPTAN1 STK11IP STUB1 STXBP3 SUPT20H SUV39H2 SYMPK SYNE1 SYNE2 SYNJ2 SYTL1 SYTL2 SZT2 TAF2 TARS2 TBC1D5 TBCD TCERG1 TCF12 TCOF1 TCTN2 TDRD3 TEAD1 TEP1 TESC TFAP2A TFPI THOC2 TIAM1 TJP1 TM7SF2 TMEM39B TMEM45B TMEM63A TNFSF12-TNFSF13 TPR TRAF5 TRAPPC10 TRAPPC6B TRIM24 TRIT1 TRMT1 TRPM4 TSC1 TTC21B TTC27 TTLL12 TYK2 UBE4B UBN1 UBR4 ULK4 UNC119 UPF3B USP14 USP25 USP3 USP4 USP48 UTP20 UTRN VIRMA VPS11 VPS13A VPS13C VPS13D VPS8 WDR19 WDR7 WIPI2 WNK2 WRN WWC2 ZBTB41 ZC3H13 ZC3H7A ZCCHC4 ZDHHC13 ZER1 ZFAND2B ZFYVE26 ZMYND19 ZNF83 ZW10
Column: srep01689-s2.xls-S49b_RNA-Seq_Splicing_Overlap-Unnamed_2
Caption: Supplementary InformationSupplementary Files

Paper: PMC3631769 (part 12 of 12)
